Paper: PMC11591731
Source: Rummagene, which extracts columns of genes from supplementary tables. Genes are given as human symbols even where the study used another organism, and not in the table's order.

Column: biomolecules-14-01394.nxml-Table_2-Predictors
Genes (10): ISYNA1, PKM, DNMT3B, PYCR1, FKBP10, PFKFB4, GSTP1, CHST10, ENO2, NT5DC2
